Gene lists read by software from the paper's tables and supplementary files (Rummagene). Names were converted to human gene symbols, whatever the organism studied; row order is not kept.

Genes (210): ABCG1, ACP6, ACSF2, ACTC1, ADCY4, ADRA2A, ALG9, ANK1, ANK2, ANKRD1, ANKRD13B, APOE, ARHGEF4, ARL17A, ARL9, ATP2A3, ATXN3, B3GALT4, BAIAP3, BANP, C2orf81, CACNB4, CARD11, CARD8, CBARP, CCDC102B, CCDC125, CCDC169, CCDC171, CCDC190, CCDC74B, CCDC78, CENATAC, CEP152, CEP164, CEP76, CEP95, CFAP70, CHCHD10, CIB2, CLDN7, CLTCL1, CNTRL, CPT1C, CPXM1, CSGALNACT1, CUZD1, CXCL12, CYP27C1, DAAM2, DAW1, DIO2, DISP1, DLGAP1, DMGDH, DMKN, DNM1, DOCK2, DTX3, DYNLT5, DYSF, EML2, EMSY, ENDOV, ERICH1, ETV2, FAAP20, FAM156A, FAM20A, FBXO44, FBXW7, FER1L5, FERMT3, FES, FKBP1B, FLG, FMN1, FRMD5, FST, FTO, GALNT16, GFAP, GLIPR1L1, GNA14, GSTM5, H2BC18, HACE1, HAPLN1, HAS1, HILPDA, HOOK2, HTRA3, HVCN1, IFNE, IGDCC4, IL1RN, IL34, INPP5K, IQGAP2, KCNA6, KCNAB2, KCND3, KCNJ9, KLHDC7B, KLHDC9, KLHL24, KLHL33, KRT5, KRTAP2-3, LCP1, LETMD1, LRRC61, LSR, LTBP4, M1AP, MAF, MAPDA, MECOM, MFSD8, MGAM, MICU3, MIPOL1, MTMR14, MYH6, MYO15A, MYO5C, MYOZ3, NEMP2, NHERF2, NOL3, NR1H3, NRL, NRXN2, NT5DC3, NTNG1, ODF2, OSTN, PC, PDE4B, PER3, PFKFB3, PFKFB4, PIDD1, PLS1, PNMA8B, POMC, PPL, PPP1R14D, PPP1R3G, PRUNE2, PSG1, PTCHD4, PTGDS, PTHLH, PTPN4, QPRT, RALGPS1, RAP1GAP, RARRES1, RASIP1, RASSF4, RBMS2, RETREG1, RGS11, RRAGB, RTTN, SEMA4A, SEMA6C, SETMAR, SH2D5, SHBG, SLC13A3, SLC22A3, SLC36A1, SLC38A4, SLC7A8, SLF2, SMCO3, SMUG1, SOCS2, SORBS2, SPATA18, SPIDR, SPINT1, SPRY1, ST3GAL6, STEAP4, STPG1, SYNE2, TESK2, THSD7A, TIMP4, TMCO4, TNFSF14, TRERF1, TRIM36, TTBK1, UCN2, ZBTB20, ZDHHC23, ZNF287, ZNF385A, ZNF385D, ZNF641, ZNF644, ZNF677, ZNF718, ZNF780B, ZNF785, ZSWIM4
Column: FEB4-11-633-s002.xlsx-Table_S1-Table_S1_DEGs_in_HFDPC_in_response_to_CJPE_treatment
Caption: upregulated genes (161 transcripts) was higher than that of downregulated genes (93 transcripts) (Table **S1**)  Table S1. DEGs in HFDPC in response to CJPE treatment. DEGs were identified based on fold changes of more than 2 and P‐values of less than 0.01. Red‐ and green‐colored shells indicate upregulated and downregulated genes, respectively. Table S2. Identified enriched GO terms according to BP, CC, and MF for upregulated genes. GO enrichment analysis for upregulated genes was conducted using WebGestalt (http://www.webgestalt.org/). Top 10 enriched GO terms are listed in each GO category. Table S3. Identified enriched GO terms according to BP, CC, and MF for downregulated genes. GO enrichment analysis for downregulated genes was conducted using WebGestalt (http://www.webgestalt.org/). Top 10 enriched GO terms are listed in each GO category. Table S4. Overrepresented pathways for upregulated genes. Upregulated genes were subjected to analysis to identify overrepresented pathways in five functional databases: KEGG, Panther, Reactome, WikiPathways, and WikiPathways Cancer. Only top 10 functions from each database are listed. Table S5. Overrepresented pathways for downregulated genes. Downregulated genes were subjected to analysis to identify overrepresented pathways in five functional databases: KEGG, Panther, Reactome, WikiPathways, and WikiPathways Cancer. Only top 10 functions from each database are listed  Click here for additional data file

Genes (19): BANP, CARD11, CCDC169, CCDC171, CCDC190, CCDC74B, DMGDH, DYSF, GLIPR1L1, GNA14, KCNA6, KLHDC9, MECOM, MYH6, MYO15A, MYO5C, NRL, RALGPS1, TTBK1
Column: FEB4-11-633.nxml--Gene_name
Caption: on the HFDPC transcriptome was strong, as can be seen in the scatterplot using log**2**  Top 20 representative DEGs upon CJPE treatmentBANPMYO15AANKRD20A19PMYO5CGLIPR1L1KLHDC9CCDC74BDMGDHNRLGNA14MYH6CARD11CCDC171CCDC190CCDC169TTBK1MECOMRALGPS1KCNA6DYSF

Paper: PMC7931240
